Paper: PMC11591883
Gene lists read by software from the paper's tables and supplementary files (Rummagene). Names were converted to human gene symbols, whatever the organism studied; row order is not kept.

Column: cancers-16-03753.nxml-Table_1-Target
Genes (5): CEACAM5, ERBB3, ERBB2, TACSTD2, MET
